Paper: PMC11725499
Gene lists read by software from the paper's tables and supplementary files (Rummagene). Names were converted to human gene symbols, whatever the organism studied; row order is not kept.

Column: 41388_2024_3210_MOESM3_ESM.xlsx-PC_ME_vs_CTL_ME-Precancerous_microenvironment_versus_control_microenvironment
Genes (618): ABCA1, ABCB7, ABCD2, ABL1, ACKR2, ACSL4, ACTB, ACTL6A, ADCYAP1, ADORA2A, AGT, AHR, ALOX15B, ALOX5, ANP32A, ANXA2, APBB1, APC, APOA1, APOE, AQP11, AR, AREG, ARID1A, ARRB2, ARSA, ASCL2, ASPN, ATF1, ATF3, ATP7B, ATP8A2, AURKA, B2M, BACH2, BATF, BCL11B, BCL6, BCO1, BCO2, BCOR, BDKRB2, BHLHE40, BNIP3L, BPTF, BRCA1, BRD4, BTK, BTNL2, C5AR1, CALR, CASR, CCL2, CCN1, CCN5, CCNA2, CCND1, CCNE1, CD2, CD24, CD28, CD3E, CD40, CD40LG, CD44, CD5, CD69, CDC27, CDC37, CDC73, CDK19, CDK2AP1, CDK8, CDKN1A, CDKN1B, CDKN2A, CDX2, CEBPA, CEBPB, CHEK1, CHFR, CHKA, CITED2, CKAP2L, CKS1B, CKS2, CLCN5, CLEC7A, CLOCK, CMTM7, CNOT3, CNOT7, CNR1, COL5A1, COPS5, CPEB1, CRBN, CREBBP, CREG1, CREM, CSF1, CSF2, CSF3, CSNK2A1, CTBP2, CTLA4, CTNNB1, CTSD, CX3CL1, CXCL13, CXCL8, CYP27A1, DACH1, DCAF1, DDX17, DECR1, DICER1, DIO3, DLL1, DLL4, DNMT3B, DOK1, DSP, DVL1, DYRK1A, E2F1, E2F2, E2F3, E2F4, E2F5, E2F6, E2F7, E2F8, EBI3, ECSIT, EDA, EDN1, EEF1A1, EFNA2, EGLN1, EIF3I, ELAVL1, ENG, EP300, EP400, EPHB4, EPO, ERBB2, ERF, ERG, ESR1, ESR2, ETS1, ETV4, ETV5, EWSR1, F2, FAAH, FADD, FAS, FBLN5, FCER1G, FCGR2A, FGF7, FLT3, FLT3LG, FN1, FOS, FOXA2, FOXC1, FOXM1, FOXO1, FOXO3, FOXP3, FUT7, FZD7, FZR1, G6PD, GATA1, GATA2, GATA3, GATA4, GATAD2B, GDF2, GFI1, GNA12, GNA15, GNAI2, GNL2, GON4L, GPR68, GPS2, GRHL2, GRIP1, GSC, GSDMB, GSK3B, H1-6, H2AZ1, HAVCR1, HDAC1, HDAC2, HFE, HGF, HIF1A, HIVEP2, HLA-DQB1, HLA-G, HNF4A, HNRNPAB, HOXA3, HOXA9, HOXD10, HOXD12, HOXD8, HOXD9, HPGDS, HRAS, HSP90AA1, IAPP, ICOS, ID2, ID3, IDH2, IFIH1, IFNA10, IFNA14, IFNA16, IFNA17, IFNA2, IFNA21, IFNA4, IFNA5, IFNA6, IFNA7, IFNA8, IFNAR1, IFNAR2, IFNB1, IFNE, IFNG, IFNK, IFNL1, IFNL4, IFNLR1, IGF2, IGFBP1, IKBKB, IKZF1, IL10, IL10RA, IL11RA, IL12A, IL12B, IL13, IL13RA2, IL15, IL17A, IL17F, IL18, IL1B, IL2, IL21, IL21R, IL27, IL2RG, IL33, IL38, IL4, IL5, IL6, IL7, IL9, ILF3, INSIG1, IPMK, IRAK1, IRF1, IRF2, IRF3, IRF4, IRF5, IRF7, IRGM, IRS1, ITGB2, ITGB3, ITK, JAG1, JAK1, JAK2, JUN, KAT2A, KAT2B, KAT5, KDM1A, KDM3A, KDM5B, KIT, KITLG, KL, KLF11, KLF2, KLF3, KLF4, KPNA2, KRAS, LATS2, LBX1, LDB1, LDLR, LEF1, LEPR, LGALS1, LILRB4, LIN28B, LIN9, LIPE, LMO2, LYN, MALT1, MAP2K1, MAP2K6, MAP3K14, MAPK1, MARCHF1, MBD3, MDM2, MDM4, MED1, MEF2A, MEF2C, MEF2D, MET, METTL1, MFAP5, MITF, MKNK1, MMP2, MMP9, MRE11, MRTFA, MRTFB, MUC2, MXI1, MYB, MYBL2, MYC, MYD88, MYOD1, N4BP1, NAP1L1, NCOR1, NCOR2, NDUFA13, NEK7, NELFA, NELFCD, NELFE, NF2, NFAT5, NFATC2, NFE2, NFKB1, NFKB2, NFKBIA, NGF, NKX2-1, NKX2-3, NLRC5, NLRP12, NLRP3, NME2, NOD2, NONO, NOTCH1, NPC1, NPC2, NR1D1, NR1H3, NR2E1, NR2E3, NR3C1, NR4A3, NRAS, NUPR1, OLR1, ORMDL3, OTUB1, PADI2, PAG1, PAK4, PARP9, PAX7, PCBP2, PCGF2, PCLAF, PDCD1, PDCD5, PDGFD, PDK1, PELP1, PGR, PIK3CA, PIK3CG, PIK3R1, PIM1, PIN1, PIWIL4, PKN1, PLA2G10, PLA2G4A, PLAAT4, PLCD1, PLD1, PML, PMP22, PNPLA1, PNPT1, POR, POSTN, POU2AF1, POU2F2, PPARA, PPARG, PPP1R13L, PPP3CA, PPP3R1, PRDM1, PRKAG3, PRKCB, PRKCD, PRKCQ, PRKDC, PRL, PSMB11, PSMB9, PTEN, PTGER2, PTGER4, PTGES, PTGES3, PTGS2, PTPN11, PTPN3, PTTG1, RABL6, RAC2, RACK1, RAD21, RAG2, RAP1GDS1, RARA, RB1, RBBP4, RBCK1, RBL1, RBL2, RC3H1, RCAN1, REL, RELA, RELB, RETN, RETNLB, RGS19, RIGI, RITA1, RNASEH2B, RNASEL, RNF216, RPL23A, RPS6KA3, RPSA, RRP1B, RTN4, RTN4R, RUNX1, RXRA, RXRB, SAFB, SATB1, SCARB1, SELL, SELP, SEMA7A, SENP3, SERPINB2, SERPINF1, SGPL1, SH2B1, SHH, SIN3B, SIRT1, SIRT6, SIX1, SIX2, SLC22A5, SLC9A3, SMAD7, SMARCA4, SMARCB1, SMPD1, SNAI1, SNAI2, SNAP23, SOX11, SOX4, SP1, SP110, SPHK2, SPI1, SPIB, SSPN, STAM, STAMBP, STAP2, STAT1, STAT3, STAT4, STAT5A, STAT6, STAU1, STK40, SULT2B1, SUMO1, SUPT20H, SUZ12, SYK, TAB2, TAL1, TBX2, TBX21, TBX5, TBXA2R, TCF12, TCF3, TCF4, TCF7, TCF7L2, TEAD2, TEAD4, TET2, TFAP2A, TFAP2C, TGFB1, TGFBR1, TGFBR2, TGM2, THPO, THRB, TICAM1, TIGIT, TIMP3, TLR2, TLR3, TLR4, TLR7, TLR9, TNF, TNFRSF8, TNFSF10, TNFSF11, TNFSF13, TNFSF13B, TNFSF14, TOB1, TOP2A, TP53, TP63, TP73, TPH1, TRADD, TRAF2, TRAF3, TRAF3IP2, TRB, TREM1, TREM2, TRIM24, TRIM33, TRIM63, TRPS1, TSLP, TTN, TXNDC5, TYMS, TYROBP, UBE2I, URI1, USF1, USF2, USP1, USP21, UXT, VASP, VDR, VEGFC, VIM, VWF, WAS, WNT5A, WWTR1, YAP1, YY1, YY2, ZBED6, ZBTB10, ZBTB16, ZBTB17, ZEB1, ZFP36, ZFP91, ZFPM1, ZIC1, ZNF148, ZNF202, ZUP1

Column: 41388_2024_3210_MOESM3_ESM.xlsx-C_ME_vs_CTL_ME-Cancer_microenvironment_versus_control_microenvironment
Genes (1663): A2M, A4GALT, ABCA1, ABCB4, ABCB6, ABCB7, ABCC1, ABCD1, ABCD2, ABCG1, ABL1, ACE2, ACKR2, ACOX1, ACSL4, ACTB, ACTN4, ACVRL1, ADA, ADAM10, ADAM12, ADAM15, ADAM17, ADAM21, ADAM9, ADAMTS12, ADAMTS18, ADCY7, ADCYAP1, ADIPOQ, ADM, ADORA1, ADORA2A, ADORA2B, ADORA3, ADRA1A, ADRA1D, ADRB1, ADRB2, AGA, AGER, AGPAT2, AGRN, AGT, AHI1, AHR, AIM2, AIMP1, AIRE, AK1, AKT1, AKT2, AKT3, ALB, ALCAM, ALDH1A1, ALOX15, ALOX15B, ALOX5, ANG, ANGPT2, ANKRD17, ANKRD42, ANXA1, APC, APLN, APLNR, APOC3, APOE, APP, AQP1, AQP4, AR, AREG, ARF6, ARG2, ARHGAP21, ARHGAP31, ARHGDIG, ARID1A, ARID2, ARID3B, ARID5A, ARNT, ARRB1, ARRB2, ASCC1, ASCL1, ATF1, ATF3, ATF4, ATF6, ATG5, ATG7, ATN1, ATOH1, ATP2A1, ATP2B2, ATP6AP2, ATP7A, ATP7B, ATP8A2, ATXN1, AURKA, AVP, B4GALNT1, B4GALT6, BACH2, BAG2, BAHCC1, BAK1, BAX, BCAP31, BCKDK, BCL10, BCL11A, BCL11B, BCL2, BCL2L1, BCL6, BCOR, BDNF, BGLAP, BHLHE40, BID, BIRC3, BLOC1S5, BMP10, BMP2, BMP4, BMP7, BMPR1A, BMPR1B, BMPR2, BNIP3L, BRAF, BRCA1, BRD2, BRD4, BSCL2, BSG, BTG2, BTK, C3, C5, C5AR1, C5AR2, C6, C9orf72, CALCA, CALR, CAMK4, CAMP, CARD11, CARD9, CASP1, CASP2, CASP3, CASP8, CASR, CAV1, CBFB, CBL, CBLB, CBLC, CBX5, CBX7, CCAR1, CCL11, CCL18, CCL2, CCL21, CCL3, CCL3L3, CCL4, CCL5, CCN1, CCNA2, CCNC, CCND1, CCNE1, CCNK, CCR2, CCR5, CCR9, CD14, CD163, CD19, CD2, CD200, CD200R1, CD274, CD276, CD28, CD300LF, CD33, CD36, CD38, CD3E, CD4, CD40, CD40LG, CD47, CD48, CD5, CD53, CD6, CD69, CD70, CD74, CD80, CD81, CD86, CD9, CDC73, CDH1, CDK19, CDK8, CDK9, CDKN1A, CDKN1B, CDKN2A, CDKN2C, CDR2, CEACAM1, CEBPA, CEBPB, CEBPD, CEBPG, CERK, CERS5, CETP, CFLAR, CFTR, CGA, CGAS, CHADL, CHCHD5, CHD4, CHEK1, CHGA, CHRD, CHRNA7, CHUK, CIDEC, CIP2A, CISH, CITED2, CKAP2L, CKS1B, CLCN5, CLEC10A, CLEC11A, CLEC12A, CLEC14A, CLEC4G, CLEC7A, CLPP, CLU, CMKLR1, CNGA3, CNGB3, CNOT3, CNOT6, CNOT7, CNR1, CNTF, COL18A1, COL4A3, COL5A1, COLQ, COMMD1, COP1, COPA, COPS5, COPS8, CORT, CPEB1, CR1L, CREB1, CREB3, CREB3L1, CREBBP, CREM, CRH, CRHR1, CRHR2, CRP, CRX, CRY1, CRY2, CSF1, CSF1R, CSF2, CSF3, CTCF, CTH, CTLA4, CTNNB1, CTNS, CTSB, CTSG, CTSS, CTTN, CUL3, CX3CL1, CX3CR1, CXCL1, CXCL10, CXCL12, CXCL16, CXCL2, CXCL3, CXCL5, CXCL6, CXCL8, CXCR4, CYB561A3, CYBA, CYBB, CYLD, CYP19A1, CYP1A1, CYP1B1, CYP27B1, CYP2J2, CYP4F2, CYP7A1, DACH1, DAG1, DBP, DCAF1, DCC, DCN, DES, DGCR8, DGKA, DHCR24, DHH, DHX9, DICER1, DIO2, DIO3, DKK3, DLC1, DLK1, DLL1, DLL4, DLX1, DLX3, DLX5, DMD, DMP1, DNAJA3, DNAJC3, DNASE2, DNMT1, DNMT3A, DNMT3B, DOCK2, DOCK8, DOK1, DPP4, DSCAM, DSCAML1, DSP, DTNBP1, DUOX1, DUSP1, DUSP10, DUSP11, DYRK1A, DYSF, E2F1, E2F2, E2F3, E2F4, E2F6, E2F7, E2F8, EBF2, EBI3, ECSIT, EDN1, EED, EEF1A2, EFNA2, EFNA3, EFNA4, EFNA5, EGF, EGFR, EGLN1, EGLN3, EGR1, EGR2, EHD2, EHF, EHMT1, EIF2AK1, EIF2AK2, EIF2AK3, EIF3E, EIF4E, EIF4EBP1, EIF4G2, ELANE, ELAVL1, ELF1, ELF3, ELF4, ELK1, ELL2, ELOVL2, ELOVL5, EN2, ENG, ENPP2, ENTPD1, EOMES, EP300, EP400, EPAS1, EPHA2, EPHB4, EPHB6, EPO, ERBB2, ERBB3, ERBB4, ERG, ERN1, ERP29, ERRFI1, ESR1, ESR2, ESRRA, ESRRB, ETS1, ETS2, ETV1, ETV4, ETV5, EWSR1, EZH2, F10, F13A1, F2, F2R, F2RL1, F3, F7, FABP4, FABP5, FADD, FANCC, FAS, FASLG, FASN, FBXO32, FBXO42, FCER1A, FCER2, FCGR1A, FCGR2A, FCGR2B, FCMR, FEV, FFAR3, FFAR4, FGF1, FGF13, FGF2, FGF21, FGF8, FGFR1, FGFR2, FGFR3, FGG, FH, FHL2, FKBP10, FKBP5, FKBP8, FLI1, FLT3, FLT3LG, FLT4, FMO3, FMR1, FN1, FOLR1, FOS, FOSL1, FOSL2, FOXA1, FOXA2, FOXA3, FOXC1, FOXC2, FOXM1, FOXN4, FOXO1, FOXO3, FOXO4, FOXP3, FOXQ1, FRS2, FSTL1, FYN, FZD5, FZD8, G6PD, GAB2, GABARAP, GABARAPL2, GABPA, GADD45A, GAL3ST1, GAS6, GATA1, GATA2, GATA3, GATA4, GATA6, GDF11, GDF15, GDF2, GDNF, GFAP, GFI1, GH1, GHR, GHRL, GIP, GIPC1, GIPR, GJA1, GJA8, GLI1, GLI2, GLIS2, GLUL, GMFG, GMNN, GNA13, GNA15, GNAI3, GNAS, GNB3, GNB5, GPBAR1, GPC1, GPD1, GPI, GPR132, GPR84, GPS2, GPX4, GPX5, GPX8, GRB2, GRHL2, GRIN3A, GRK5, GRN, GRP, GSK3B, GSN, GSTO1, GTF2IRD1, GUCY2D, GUCY2F, H1-2, H1-6, H2AZ1, H3C14, HAND1, HAVCR1, HAVCR2, HBB, HBEGF, HCAR1, HCAR2, HDAC1, HDAC11, HDAC2, HDAC3, HDAC4, HDC, HDGF, HES1, HEY1, HGF, HIC1, HIF1A, HIF3A, HLA-E, HLF, HMG20A, HMGA1, HMGB1, HMGXB4, HMOX1, HNF1A, HNF4A, HNRNPA2B1, HNRNPK, HNRNPU, HOXA10, HOXA13, HOXA3, HOXA5, HOXB7, HOXC9, HOXD3, HOXD8, HPGDS, HPN, HPSE, HRAS, HRG, HRH1, HRH2, HSD11B1, HSD17B4, HSF1, HSF2, HSP90B1, HSPA5, HSPB1, HTR2A, HTR7, HTT, ICAM1, ICOS, ID2, ID3, IDH1, IDH2, IFI16, IFIH1, IFIT2, IFNA10, IFNA14, IFNA16, IFNA17, IFNA2, IFNA21, IFNA4, IFNA5, IFNA6, IFNA7, IFNA8, IFNAR1, IFNAR2, IFNB1, IFNE, IFNG, IFNGR1, IFNK, IFNL1, IFNL3, IFNL4, IFNLR1, IFNW1, IFT88, IGBP1, IGF1, IGF1R, IGF2, IGFBP3, IHH, IKBIP, IKBKB, IKBKE, IKBKG, IKZF1, IKZF2, IL10, IL10RA, IL11, IL11RA, IL12A, IL12B, IL13, IL13RA2, IL15, IL15RA, IL16, IL17A, IL17B, IL17F, IL17RA, IL17RB, IL17RD, IL18, IL18BP, IL18R1, IL18RAP, IL19, IL1A, IL1B, IL1R1, IL1R2, IL1RAP, IL1RN, IL2, IL20, IL21, IL22, IL22RA2, IL23A, IL24, IL26, IL27, IL27RA, IL2RG, IL3, IL31, IL31RA, IL32, IL33, IL33R, IL36A, IL36B, IL36G, IL36R, IL36RN, IL37, IL4, IL4R, IL5, IL6, IL6R, IL6ST, IL7, IL9, ILK, INPP5D, INS, INSIG2, INSR, IPMK, IQGAP1, IRAK1, IRAK2, IREB2, IRF1, IRF2, IRF3, IRF4, IRF5, IRF6, IRF7, IRF8, IRF9, IRGM, IRS1, ISL1, ISLR, ITCH, ITGA3, ITGA4, ITGA9, ITGAM, ITGAV, ITGB1, ITGB2, ITGB3, ITGB6, ITK, JAG1, JAG2, JAK1, JAK2, JAK3, JUN, JUNB, JUND, KAT2A, KAT2B, KAT5, KCNJ10, KCNK9, KDM1A, KDM2B, KDM3A, KDM3B, KDM4A, KDM4D, KDM5B, KDM8, KDR, KEAP1, KIT, KITLG, KLF10, KLF11, KLF2, KLF4, KLF5, KLF6, KLF8, KLF9, KLK5, KLRG1, KMT2A, KMT2D, KRAS, KRIT1, KRT14, KRT17, LAIR1, LAMA4, LAMA5, LAMB1, LAPTM4B, LAT, LATS1, LATS2, LBP, LCAT, LCK, LCN2, LCP2, LDB1, LDLR, LECT2, LEF1, LEP, LEPR, LETMD1, LGALS1, LGALS3, LGALS3BP, LGALS9, LGMN, LGR5, LHCGR, LHX1, LHX2, LIF, LILRA2, LILRB4, LIMS1, LIN9, LIPE, LMO2, LMX1B, LPAR3, LPIN1, LPL, LRAT, LRBA, LRP1, LRPAP1, LRRC32, LSP1, LTA, LTB, LTBR, LUM, LY6E, LY96, LYN, MACROH2A1, MALT1, MANF, MAP1LC3B, MAP2K1, MAP2K2, MAP2K3, MAP2K5, MAP2K6, MAP3K1, MAP3K10, MAP3K11, MAP3K14, MAP3K5, MAP3K8, MAPK1, MAPK14, MAPK6, MAPK7, MAPK8, MAPK9, MAPKAPK2, MAPKAPK3, MAPT, MARCHF2, MARCO, MARK2, MAS1, MAT1A, MATK, MAVS, MAZ, MBOAT7, MBP, MC4R, MCL1, MDK, MDM2, MECP2, MED16, MEF2C, MEN1, MEOX1, MEOX2, MERTK, MESP2, MET, METTL3, MFAP4, MFAP5, MFN2, MGAT3, MGLL, MIA, MITF, MKI67, MKNK1, MLX, MMP12, MMP8, MMP9, MNT, MOG, MRTFB, MSC, MSR1, MST1, MSTN, MSX2, MTA1, MTF1, MTOR, MTTP, MUC1, MUC2, MVP, MXD1, MYB, MYBL2, MYC, MYCL, MYD88, MYF6, MYL2, MYOD1, MYOF, MYRF, N4BP1, NAA10, NAB2, NAE1, NAMPT, NCF1, NCF4, NCOA1, NCOA3, NCOA4, NCOR1, NCSTN, NDFIP1, NDST1, NDUFA13, NEDD4, NEDD9, NEIL2, NELFA, NELFCD, NELFE, NET1, NEUROD1, NEUROG1, NEUROG2, NEUROG3, NFAT5, NFATC1, NFATC2, NFATC4, NFE2L1, NFE2L2, NFIA, NFIC, NFIL3, NFIX, NFKB1, NFKB2, NFKBIA, NFKBIB, NFKBIZ, NFYA, NGF, NGFR, NKRF, NKX2-1, NKX2-3, NKX3-1, NLGN2, NLRC4, NLRC5, NLRP10, NLRP12, NLRP3, NLRX1, NOD1, NOD2, NOG, NONO, NOS2, NOS3, NOSTRIN, NOTCH1, NOTCH3, NOTCH4, NOX1, NOX4, NPC2, NPM1, NQO1, NR0B1, NR0B2, NR1D1, NR1H3, NR1H4, NR2E3, NR3C1, NR3C2, NR4A1, NR4A2, NR4A3, NRAS, NRBP2, NRF1, NRG1, NRL, NRP1, NRTN, NSD1, NSD2, NSUN6, NT5E, NTF3, NTN1, NTRK2, NUPR1, OGA, OGT, OLR1, ONECUT1, OPA1, ORM1, ORMDL3, OSBPL8, OSM, OSMR, OTX2, P2RX4, P2RX7, P2RY14, PAK1, PAK2, PAK4, PARK7, PARP1, PARPBP, PAX1, PAX2, PAX3, PAX6, PAX8, PAXIP1, PBRM1, PBX1, PCLAF, PCM1, PCSK1, PCSK9, PCYT1A, PDCD1, PDCD4, PDCL, PDE10A, PDE3B, PDE4A, PDE4D, PDE5A, PDGFRA, PDK1, PDK2, PDK4, PDLIM2, PDX1, PEBP1, PELI1, PELI2, PELP1, PEMT, PER1, PER2, PF4, PFDN2, PFDN5, PFDN6, PFKFB3, PGF, PGR, PHB2, PHF12, PHF21A, PHLPP1, PHLPP2, PIAS1, PIK3CA, PIK3CD, PIK3CG, PIK3R1, PILRB, PIM1, PIM3, PIN1, PINK1, PIP5K1B, PIWIL4, PKNOX1, PKP2, PLA2G10, PLA2G2A, PLA2G2D, PLA2G6, PLAG1, PLAGL2, PLAT, PLAU, PLCB3, PLCE1, PLCG1, PLCG2, PLCL1, PLCL2, PLD1, PLG, PLIN2, PLN, PLP1, PML, PNN, PNPLA1, PNPLA2, PNPT1, PON1, PON2, POSTN, POU2AF1, POU3F2, POU4F1, POU4F2, POU5F1, PPARA, PPARD, PPARG, PPARGC1A, PPIA, PPIF, PPP1CC, PPP1R13L, PPP2R2A, PPP2R5B, PPP2R5C, PPP3CA, PRDM1, PRDM16, PRDM5, PRDX1, PRDX2, PRF1, PRKAA1, PRKAA2, PRKACA, PRKAG3, PRKAR2B, PRKCA, PRKCB, PRKCD, PRKCE, PRKCH, PRKCI, PRKCQ, PRKCZ, PRKD1, PRKD2, PRKG1, PRKN, PRL, PRMT1, PRMT5, PRNP, PROC, PROCR, PSEN1, PSEN2, PSMB11, PSMB8, PSMB9, PSME3, PTAFR, PTCH1, PTCH2, PTEN, PTGDR, PTGER1, PTGER2, PTGER4, PTGES, PTGIR, PTGIS, PTGS2, PTH, PTH1R, PTHLH, PTK2, PTK6, PTPN1, PTPN11, PTPN22, PTPN6, PTPRC, PTPRE, PTPRJ, PTX3, PURA, PYCARD, PYY, QKI, RAB7B, RABL6, RAC1, RAC2, RAD21, RAD51AP1, RAF1, RAG1, RAG2, RAMP1, RAP1A, RAPGEF3, RARA, RARB, RARRES2, RASGRF1, RASGRP4, RASSF1, RASSF5, RAX, RB1, RBL1, RBL2, RBP4, RBPJ, RC3H1, REL, RELA, RELB, REST, RET, RETN, RETNLB, RGS10, RGS2, RGS4, RHO, RHOA, RHOB, RICTOR, RIGI, RIPK1, RIPK2, RIPK3, RNASEH2A, RNASEH2B, RNASEL, RNF138, RNF152, RNF216, RNF40, ROCK1, ROCK2, ROR1, RORA, RORC, RPA1, RPL22, RPSA, RS1, RTN4, RTN4R, RUBCN, RUNX1, RUNX2, RUNX3, RUVBL1, RXRA, RXRB, RYR2, S100A4, S100A6, S100A7, S100A8, S100A9, S100P, SAA1, SAFB, SAG, SAMHD1, SAMSN1, SART1, SASH1, SAT1, SATB1, SAV1, SBDS, SCD, SCGB1A1, SCNN1A, SCUBE3, SDCBP, SEL1L, SELENOS, SELL, SELP, SEMA3A, SEMA3E, SENP3, SENP6, SERPINA1, SERPINB2, SERPINC1, SERPINE1, SERPINE2, SERPINF1, SERPINH1, SET, SETDB1, SFN, SGPL1, SGPP1, SH3RF1, SHANK3, SHARPIN, SHH, SIAH1, SIGIRR, SIN3A, SIRPA, SIRT1, SIX2, SIX4, SKI, SLAMF1, SLC15A4, SLC22A5, SLC25A13, SLC27A2, SLC27A4, SLC2A1, SLC2A3, SLC40A1, SLC6A1, SLC9A3, SLPI, SMAD1, SMAD2, SMAD3, SMAD4, SMAD5, SMAD7, SMARCA2, SMARCA4, SMARCA5, SMARCB1, SMARCC2, SMARCD3, SMARCE1, SMO, SMOC2, SMPD1, SMPD2, SNAI1, SNAI2, SNCA, SNTA1, SNX27, SOCS1, SOCS2, SOCS3, SOCS6, SOD1, SOD2, SOD3, SOX1, SOX10, SOX11, SOX2, SOX3, SOX4, SOX7, SOX9, SP1, SP110, SP3, SP4, SPARC, SPDEF, SPHK1, SPHK2, SPI1, SPP1, SPRY2, SQSTM1, SRC, SRCAP, SRD5A1, SREBF1, ST14, ST6GAL1, ST8SIA1, STAT1, STAT2, STAT3, STAT4, STAT5A, STAT5B, STAT6, STING1, STK11, STK4, STS, STUB1, STX11, SUMO1, SUMO3, SUPT20H, SUV39H1, SYK, TAB1, TAC1, TAC4, TACR1, TAF4, TAF4B, TAL1, TANK, TAP1, TAS2R14, TASL, TBK1, TBX2, TBX21, TBXT, TCF12, TCF21, TCF3, TCF4, TCF7L2, TCL1A, TEAD2, TEAD4, TERT, TET1, TET2, TF, TFAM, TFAP2A, TFAP2C, TFCP2, TFDP1, TFEB, TFF3, TFRC, TG, TGFA, TGFB1, TGFB3, TGFBR1, TGFBR2, TGFBR3, TGM2, THBS1, THBS4, THPO, THRA, THRB, THRSP, TICAM1, TICAM2, TIFA, TIGIT, TIMP1, TIMP3, TKT, TLR1, TLR10, TLR2, TLR3, TLR4, TLR6, TLR7, TLR8, TLR9, TLX1, TMEM79, TMPO, TMSB4X, TNC, TNF, TNFAIP3, TNFAIP6, TNFRSF10B, TNFRSF11B, TNFRSF14, TNFRSF18, TNFRSF1A, TNFRSF1B, TNFRSF21, TNFRSF25, TNFRSF8, TNFRSF9, TNFSF10, TNFSF11, TNFSF12, TNFSF13B, TNFSF14, TNFSF15, TNFSF4, TNFSF9, TNK1, TOLLIP, TOR1A, TP53, TP63, TP73, TPH1, TPR, TPSD1, TRA, TRADD, TRAF1, TRAF2, TRAF3, TRAF3IP2, TRAF3IP3, TRAF6, TRAIP, TRB, TREM1, TREM2, TREX1, TRIB1, TRIB3, TRIM14, TRIM2, TRIM21, TRIM24, TRIM28, TRIM29, TRIM38, TRIM63, TRIP12, TRPA1, TRPC1, TRPM2, TRPS1, TRPV1, TRPV4, TSC1, TSC2, TSC22D1, TSC22D3, TSHR, TSLP, TTN, TUG1, TWIST1, TXK, TXN, TYK2, TYRO3, TYROBP, UACA, UBE2I, UBL4A, UBQLN1, UBQLN2, UCN, UCP1, UCP2, UHRF2, ULBP1, ULK4, UNC93B1, USP1, USP18, USP22, USP4, VANGL2, VASP, VAV2, VBP1, VCAN, VDR, VEGFA, VEGFB, VEGFC, VHL, VIM, VIP, VSX1, VTN, VWF, WAC, WAS, WDR77, WDTC1, WLS, WNT1, WNT11, WNT3, WNT3A, WNT4, WNT5A, WRN, WSB1, WWOX, WWTR1, XBP1, XDH, YAP1, YY1, ZBP1, ZBTB10, ZBTB16, ZBTB17, ZBTB20, ZBTB32, ZBTB7A, ZC3H12A, ZC3H12C, ZDHHC7, ZEB1, ZFP36, ZFP57, ZFPM1, ZKSCAN3, ZMPSTE24, ZMYND8, ZNF148, ZNF217, ZNF281, ZNF423, ZNF503

Column: 41388_2024_3210_MOESM3_ESM.xlsx-C_ME_vs_PC_ME-Cancer_microenvironment_versus_precancerous_microenvironment
Genes (1441): A2M, A4GALT, ABCA1, ABCB4, ABCB6, ABCC1, ABCD1, ABCD2, ABCG1, ACADS, ACE2, ACKR2, ACOT11, ACOT13, ACOX1, ACSL4, ACSL5, ACTN4, ACVRL1, ADA, ADAM10, ADAM17, ADAMTS18, ADCYAP1, ADIPOQ, ADIPOR1, ADM, ADORA1, ADORA2A, ADORA2B, ADORA3, ADRB1, ADRB2, ADRM1, AGER, AGPAT2, AGRP, AGT, AHI1, AHR, AHSG, AICDA, AIM2, AIRE, AK1, AKT1, AKT2, ALB, ALDH2, ALOX15, ALOX15B, ALOX5, ANG, ANGPT2, ANKRD42, ANXA1, APBA3, APLN, APOA1, APOD, APOE, APP, AQP1, AQP4, AR, AREG, ARF6, ARG2, ARHGDIG, ARID1A, ARID2, ARID3B, ARID5A, ARNT, ARRB2, ASCL1, ATF2, ATF4, ATF6, ATF6B, ATG16L1, ATG5, ATG7, ATIC, ATN1, ATOH1, ATP2A1, ATP2B2, ATP6AP2, ATP7B, ATP8A2, ATXN7, B3GNT2, B4GALNT1, B4GALT6, BACH2, BAG2, BAHD1, BAK1, BAX, BBS12, BCAP31, BCKDK, BCL10, BCL2, BCL2L1, BCL3, BCL6, BCL6B, BCOR, BDNF, BGLAP, BGN, BHLHE40, BHLHE41, BID, BIRC3, BMI1, BMP10, BMP4, BMP6, BMP7, BMPR1A, BMPR2, BMX, BPI, BRAF, BRD2, BRD4, BSCL2, BSG, BTG2, BTK, BTRC, C3, C5, C5AR1, C5AR2, C9orf72, CALCA, CAMK4, CASP1, CASP3, CASP8, CASQ1, CASR, CAV1, CAVIN1, CBFB, CBL, CBLC, CBX5, CCAR1, CCK, CCL11, CCL2, CCL3, CCL3L3, CCL4, CCL5, CCN1, CCN2, CCR2, CCR5, CD14, CD163, CD200, CD247, CD28, CD300LF, CD36, CD38, CD4, CD40, CD40LG, CD44, CD47, CD69, CD74, CD9, CDC73, CDH1, CDH11, CDK19, CDK5, CDK5RAP3, CDK8, CDK9, CDKN1A, CDKN2A, CDKN2C, CDR2, CEACAM1, CEBPA, CEBPB, CEBPD, CERS5, CERS6, CETP, CFB, CFLAR, CFTR, CGA, CGAS, CHADL, CHCHD5, CHGA, CHMP2B, CHRD, CHUK, CIC, CIDEC, CIP2A, CISH, CITED2, CKAP2L, CLEC10A, CLEC11A, CLEC12A, CLEC14A, CLEC4E, CLEC4G, CLEC7A, CNGA3, CNGB3, CNOT6, CNOT7, CNR1, CNTF, COCH, COL11A1, COL18A1, COL2A1, COL5A1, COL6A1, COL9A1, COLQ, COMMD1, COMMD3-BMI1, COP1, COPA, CORT, CPEB1, CPT1B, CR1L, CREB1, CREB3, CREB3L1, CREB3L4, CREBBP, CREBZF, CRH, CRHR1, CRHR2, CRP, CRTC1, CRTC2, CRX, CRY1, CSF1, CSF2, CSF3, CST3, CTCF, CTF1, CTLA4, CTNNB1, CTSB, CTSC, CTSE, CTSG, CTSS, CUL3, CX3CL1, CX3CR1, CXCL1, CXCL10, CXCL12, CXCL3, CXCL6, CXCL8, CYB5R4, CYBA, CYBB, CYP11B2, CYP19A1, CYP1A1, CYP1A2, CYP2J2, CYP4F2, CYP7A1, DACH1, DCN, DDIT3, DDR2, DDX3X, DDX5, DGKA, DGKZ, DHCR24, DHX9, DICER1, DIO3, DKK1, DKK3, DLK1, DLL1, DLX1, DLX5, DMD, DMP1, DNASE2, DNMT1, DNMT3A, DNMT3B, DOCK2, DOCK8, DRD2, DSCAM, DSCAML1, DSP, DTNB, DTNBP1, DUOX1, DUSP1, DUSP11, DYSF, EBF1, EBI3, ECSIT, EDEM1, EDN1, EED, EEF1A2, EFNA3, EGF, EGFR, EGLN1, EGLN3, EGR1, EGR2, EHF, EHMT1, EIF2AK1, EIF2AK2, EIF2AK3, EIF4E, EIF4EBP1, EIF4EBP2, EIF4EBP3, EIF4G2, ELANE, ELAVL1, ELF3, ELF4, ELL2, ELN, ELOVL5, EMD, ENPP2, EOMES, EP300, EP400, EPAS1, EPHA2, EPHB4, EPHB6, EPHX2, EPO, EPOR, ERBB2, ERBB3, ERBB4, EREG, ERF, ERFE, ERG, ERN1, ERP29, ERRFI1, ERVW-1, ESR1, ESR2, ESRRA, ESRRB, ETS1, ETV4, ETV5, EXT1, EZH2, F10, F13A1, F2, F2R, F2RL1, F3, F7, FABP4, FABP5, FADD, FANCC, FAS, FASLG, FASN, FBN1, FBXO32, FBXO42, FBXW7, FCER1A, FCER1G, FCER2, FCGR1A, FCGR2A, FCGR2B, FCMR, FEM1A, FEV, FFAR3, FFAR4, FGA, FGF19, FGF2, FGF21, FGF8, FGFR1, FGFR2, FGFR3, FGFR4, FGG, FHIT, FKBP10, FKBP4, FLT3, FLT3LG, FLT4, FMR1, FN1, FNDC5, FNIP1, FOS, FOSB, FOSL1, FOSL2, FOXA1, FOXA2, FOXC1, FOXC2, FOXG1, FOXL2, FOXM1, FOXN4, FOXO1, FOXO3, FOXO4, FOXP1, FRS2, FSTL1, FTO, FYN, FZD5, FZD8, G6PC3, G6PD, GAB1, GABARAP, GABARAPL1, GABARAPL2, GAL3ST1, GAST, GATA2, GATA3, GATA4, GATA6, GATM, GBX2, GDF11, GDF2, GDNF, GFAP, GFI1, GHR, GHRL, GHSR, GIP, GIPC1, GIPR, GLI1, GLI2, GLUL, GMFG, GNA12, GNA15, GNAI1, GNAI3, GNAQ, GNAS, GNB3, GNB5, GPAT4, GPBAR1, GPER1, GPI, GPNMB, GPR37, GPR84, GPS2, GPX1, GPX4, GPX5, GPX8, GRB2, GRIN3A, GRN, GRP, GSK3B, GSR, GSTO1, GTF2IRD1, GUCY2D, GUCY2F, H3C14, HAVCR1, HBEGF, HCAR1, HCAR2, HDAC1, HDAC11, HDAC2, HDAC3, HDAC4, HDAC9, HDC, HDGF, HECTD3, HGF, HIF1A, HIF1AN, HIF3A, HIPK2, HLA-DQB1, HLF, HMGA1, HMGB1, HMGB2, HMGXB4, HMOX1, HNF1A, HNRNPA2B1, HNRNPAB, HNRNPU, HOXA10, HOXA13, HOXA3, HOXB3, HOXB7, HOXD10, HOXD3, HOXD8, HPGDS, HPSE, HR, HRAS, HRG, HS6ST1, HSD11B1, HSD17B4, HSP90B1, HSPA5, HTR2C, HTT, ICAM1, ICMT, ID2, ID3, IDH1, IFIH1, IFIT2, IFNA14, IFNA16, IFNA2, IFNA4, IFNA8, IFNAR1, IFNAR2, IFNB1, IFNE, IFNG, IFNGR1, IFNK, IFNL1, IFNL3, IFNL4, IFNLR1, IFT57, IFT88, IGF1, IGFBP3, IGFBP5, IHH, IKBKB, IKBKE, IKBKG, IKZF1, IKZF3, IL10, IL10RA, IL10RB, IL11, IL12A, IL12B, IL13, IL15, IL15RA, IL17A, IL17B, IL17RA, IL17RB, IL18, IL19, IL1A, IL1B, IL1R2, IL1RAP, IL1RN, IL2, IL20, IL21, IL22, IL23A, IL24, IL26, IL27, IL27RA, IL3, IL32, IL33, IL36A, IL36B, IL36G, IL36R, IL37, IL4, IL4R, IL5, IL6, IL6R, IL6ST, IL7, IL9, ILK, INHBB, INPP5D, INSL5, IRAK2, IRAK4, IRF1, IRF2, IRF3, IRF4, IRF5, IRF6, IRF7, IRF8, IRF9, IRGM, IRS1, ISL1, ITGA1, ITGA11, ITGA3, ITGA4, ITGA9, ITGAM, ITGB1, ITGB2, JAG2, JAK1, JAK2, JAK3, JUN, JUNB, JUND, JUP, KAT2A, KCNK9, KDM1A, KDM2B, KDM3A, KDM3B, KDM6B, KDM8, KDR, KIT, KITLG, KLF11, KLF2, KLF4, KLF6, KLRG1, KMT2D, KPNA2, KRAS, KRT14, KRT17, LAMA4, LAMA5, LATS1, LATS2, LCAT, LCN2, LDB1, LDLR, LECT2, LEF1, LEP, LEPR, LETMD1, LGALS1, LGALS3, LGALS3BP, LGR4, LHCGR, LHX1, LHX2, LIF, LILRA2, LILRA5, LILRB4, LIMS1, LIN28B, LIPE, LIPG, LMO2, LPAR1, LPIN1, LPL, LRBA, LRG1, LRP4, LRRC19, LSP1, LTA, LTB4R, LTBR, LUM, LY6E, LY96, LYN, MACROH2A1, MAFA, MAFB, MALT1, MANF, MAP1LC3B, MAP2K1, MAP2K3, MAP2K6, MAP3K1, MAP3K14, MAP3K5, MAP3K7, MAP3K8, MAPK1, MAPK13, MAPK14, MAPK6, MAPK9, MAPKAPK2, MAPKAPK3, MAPT, MARCHF1, MARCHF3, MARK2, MAS1, MASTL, MAT1A, MAVS, MC3R, MC4R, MCL1, MDGA2, MECP2, MED13, MEF2A, MEF2C, MEIS2, MEOX1, MEP1A, MERTK, MESP2, MET, METTL3, MFAP4, MFN2, MGLL, MITF, MKNK1, MLX, MMP1, MMP12, MMP3, MMP8, MMP9, MNT, MPZ, MRTFA, MSR1, MST1, MSTN, MSX2, MTA1, MTF1, MTF2, MTOR, MTTP, MUC1, MVP, MXD1, MYB, MYC, MYCN, MYD88, MYL2, MYOC, MYOD1, MYOF, MYRF, N4BP1, NAB2, NAMPT, NBR1, NCF1, NCOA3, NCOA4, NCSTN, NDFIP1, NEDD4, NEDD9, NET1, NEUROD1, NEUROG1, NEUROG2, NEUROG3, NFAT5, NFATC1, NFATC2, NFATC4, NFE2L1, NFE2L2, NFIA, NFIX, NFKB1, NFKB2, NFKBIA, NFKBIB, NFKBIZ, NGF, NGFR, NKAP, NKX2-3, NKX2-5, NKX3-1, NLRC3, NLRC5, NLRP10, NLRP12, NLRX1, NOD1, NOD2, NOG, NONO, NOS2, NOS3, NOSTRIN, NOTCH1, NOX1, NOX4, NPAS4, NPC1, NPC2, NPPC, NPR1, NPY1R, NPY5R, NQO1, NQO2, NR0B1, NR0B2, NR1D1, NR1H2, NR1H3, NR1H4, NR1I2, NR1I3, NR2E3, NR3C1, NR3C2, NR4A1, NR4A3, NRAS, NRF1, NRG1, NRG2, NRL, NRTN, NRXN1, NSD2, NT5E, NTRK2, NUPR1, OGA, OLR1, OPA1, ORM1, ORM2, ORMDL3, OSBPL8, OSCAR, OSM, OSMR, OTX1, OTX2, OXT, P2RX4, P2RX7, P2RY14, PAEP, PAK1, PAPPA, PARP1, PARP2, PARP9, PAX2, PAX3, PAX5, PAX6, PAX7, PAXIP1, PBX1, PCK1, PCSK9, PCYT1A, PDCD10, PDCD4, PDCL, PDE10A, PDE3B, PDE5A, PDK2, PDK4, PDLIM2, PDPK1, PDX1, PEBP1, PELI1, PELI2, PELP1, PEMT, PER1, PER2, PF4, PGF, PGR, PHB2, PHF21A, PHIP, PHLPP1, PHLPP2, PIAS1, PIK3C3, PIK3CA, PIK3CG, PIK3R1, PILRA, PIMREG, PIN1, PINK1, PIP5K1B, PKNOX1, PLA2G1B, PLA2G2A, PLA2G2D, PLA2G2E, PLA2G4A, PLAG1, PLAT, PLAU, PLCB3, PLCG2, PLCL1, PLCL2, PLG, PLIN2, PLIN5, PLK2, PLK4, PLN, PLP1, PML, PNPLA8, PNPT1, PON1, POU2F2, POU3F2, POU4F1, POU4F2, POU5F1, PPARA, PPARD, PPARG, PPARGC1A, PPIF, PPM1L, PPP1CC, PPP1R15A, PPP1R15B, PPP2R5C, PPP3CA, PPRC1, PRCP, PRDM1, PRDM16, PRKAA1, PRKAA2, PRKACA, PRKAG3, PRKCA, PRKCB, PRKCD, PRKCE, PRKCI, PRKCQ, PRKD1, PRKN, PRL, PRLH, PRMT1, PRMT5, PRNP, PROC, PROCR, PROS1, PSEN1, PSEN2, PSMB11, PSME3, PTBP1, PTCH1, PTCHD4, PTEN, PTF1A, PTGER2, PTGER4, PTGES, PTGFR, PTGIR, PTGIS, PTGS1, PTGS2, PTHLH, PTK2, PTN, PTPN1, PTPN11, PTPN22, PTPN6, PTPRC, PTPRE, PYCARD, PYY, QKI, RAB1B, RAC2, RACK1, RAF1, RAG1, RAG2, RAMP1, RANBP9, RARA, RARB, RASGRF1, RASSF1, RASSF5, RAX, RBP3, RBPJ, RC3H1, REL, RELA, RELB, RELN, REN, REST, RET, RETN, RETNLB, RGS10, RGS2, RGS4, RHO, RHOA, RICTOR, RIGI, RIPK1, RIPK2, RIPK3, RLIM, RNASE2, RNASEH2A, RNASEH2B, RNASEL, RNF152, RNF216, RNF31, RNF40, ROCK2, RORA, RORC, RPL22, RPS3, RPSA, RPTOR, RS1, RTN4, RUBCN, RUNX1, RUNX1T1, RUNX2, RUNX3, RUVBL1, RXRA, RXRB, RYR2, S100A4, S100A7, S100A8, S100A9, S100P, SAA1, SAFB, SAG, SALL4, SAMHD1, SAMSN1, SARM1, SART1, SASH1, SATB1, SAV1, SBDS, SCD, SCGB1A1, SDCBP, SDF4, SDHB, SEL1L, SELE, SELENOS, SELL, SELP, SELPLG, SEMA3A, SEMA3E, SEMA7A, SENP1, SENP3, SENP6, SERPINA1, SERPINB2, SERPINC1, SERPINE2, SERPINF1, SERPINH1, SETDB1, SFTPA1, SGPL1, SGPP2, SH3TC2, SHANK3, SHARPIN, SHBG, SHC1, SHH, SIN3A, SIRPA, SIRT1, SIX2, SKI, SLAMF9, SLC13A1, SLC15A4, SLC16A3, SLC27A4, SLC2A1, SLC2A3, SLC2A4, SLC48A1, SLC9A1, SLC9A3, SLN, SMAD2, SMAD4, SMAD5, SMAD7, SMARCA2, SMARCA4, SMARCA5, SMO, SMPD2, SNAI1, SNAI2, SNCA, SOCS1, SOCS2, SOCS3, SOD1, SOD3, SORT1, SOST, SOX10, SOX11, SOX18, SOX2, SOX4, SOX7, SOX9, SP1, SP110, SP3, SPATA2, SPDEF, SPI1, SPIB, SPRY2, SPTBN4, SQSTM1, SRC, SREBF1, SRF, SRSF6, ST14, ST6GAL1, ST8SIA1, STAT1, STAT2, STAT3, STAT4, STAT5A, STAT5B, STAT6, STEAP4, STING1, STK11, STK3, STK4, STK40, STS, SUCNR1, SULF2, SUMO2, SUMO3, SUPT20H, SYK, TAB1, TAC1, TAC4, TACR1, TAF4, TAF4B, TAP1, TAS2R14, TASL, TBK1, TBXT, TCF3, TCF4, TCF7, TCF7L1, TCF7L2, TCL1A, TERF2IP, TERT, TET1, TET2, TF, TFAM, TFAP2A, TFCP2, TFCP2L1, TFEB, TFRC, TG, TGFA, TGFB1, TGFB3, TGFBR1, TGFBR2, TGFBR3, TGM2, THBD, THBS1, THBS4, THPO, THRA, THRB, TICAM1, TICAM2, TIFA, TIMP1, TIMP3, TKT, TLR1, TLR10, TLR2, TLR3, TLR4, TLR5, TLR6, TLR7, TLR8, TLR9, TMBIM6, TMEM106A, TMPO, TNC, TNF, TNFAIP3, TNFAIP6, TNFRSF11A, TNFRSF14, TNFRSF1A, TNFRSF1B, TNFRSF25, TNFRSF9, TNFSF10, TNFSF11, TNFSF12, TNFSF14, TNFSF15, TNFSF4, TNK1, TP53, TP73, TPH1, TRA, TRADD, TRAF2, TRAF3, TRAF3IP2, TRAF6, TRAIP, TRB, TREM1, TREM2, TREX1, TRH, TRIB3, TRIL, TRIM14, TRIM2, TRIM21, TRIM24, TRIM28, TRIM3, TRIM38, TRIM8, TRPM2, TRPV4, TSC1, TSC2, TSC22D1, TSC22D3, TSHZ3, TSLP, TUG1, TWIST1, TXK, TXN, TXN2, TXNIP, TXNRD1, TYRO3, TYROBP, UACA, UBA1, UBA5, UBE2I, UBQLN2, UCN, UCP2, UFC1, UFL1, USP1, USP18, USP21, USP22, VASP, VCAN, VCL, VCP, VDR, VEGFA, VEGFB, VEGFC, VHL, VIP, VLDLR, VSX1, VTN, WDTC1, WFS1, WNT1, WNT3A, WNT5A, WWOX, WWTR1, XBP1, XDH, YAP1, YARS1, YTHDF2, YWHAZ, YY1, ZBED6, ZBP1, ZBTB10, ZBTB16, ZBTB20, ZBTB7A, ZBTB7B, ZC3H12A, ZC3H12C, ZEB1, ZFP36, ZKSCAN3, ZNF202, ZNF217, ZNF423, ZNF503, ZNF521
